Paper: PMC8402508
Gene lists read by software from the paper's tables and supplementary files (Rummagene). Names were converted to human gene symbols, whatever the organism studied; row order is not kept.

Column: toxins-13-00585.nxml--Antibody
Caption: 5% milk powder in TBST for 1 h. Anti-SNAP25 and anti VAMP2 primary antibodies (**Table A1**)  Primary antibodies used in this studySNAP25VAMP2SV2ASV2BSV2CSYT1SYT2
Genes (7): SNAP25, SV2A, SV2B, SV2C, SYT1, SYT2, VAMP2
